Paper: PMC2729268
Gene lists read by software from the paper's tables and supplementary files (Rummagene). Names were converted to human gene symbols, whatever the organism studied; row order is not kept.

Column: v1.xml-Table_2-Gene_Symbol
Genes (23): SLC2A3, FMO5, PTPDC1, ZFAND6, B3GNT3, MGAT1, PTPN23, UBXN7, GNA14, DMBT1, TIPE3, ZNF75A, KLF10, AFF1, GOSR2, ERBB2, TLR2, SPATA2, GNB1, OSBP2, CTNNA1, SNU13, EGLN3

Column: v1.xml-Table_3-Gene_symbol
Genes (9): METTL27, AGT, B3GNT3, GRIPAP1, MT-CO1, MT-ND4, HAUS5, DMBT1, PTPN23
